Paper: PMC9843678
Gene lists read by software from the paper's tables and supplementary files (Rummagene). Names were converted to human gene symbols, whatever the organism studied; row order is not kept.

Column: supplementary_table_1_ioac193.docx-0-Supplementary_Table_1_-TaqMan_assays_and_primer_sequences_used_in_qPCR_analyses
Caption: Click here for additional data file
Genes (11): ADAMTS20 ADH1C BGN DMBT1 GAPDH PPIA PSAP PSAT1 RASSF1 RPL13A WNT5A
